Source: Rummagene, which extracts columns of genes from supplementary tables. Genes are given as human symbols even where the study used another organism, and not in the table's order.

Genes (9): TOP2A, PTTG1, HR, RACGAP1, ANLN, BUB1, DNASE1L3, EZH2, HJURP
Column: jhc-9-171.nxml--Gene
Caption: aroused our interest and was further selected as our target gene (P = 0.021, **Table 1**)  The Multivariate Cox Analysis of the Nine GenesHRBorealinTOP2AANLNDNASE1L3BUB1HJURPEZH2PTTG1RACGAP1

Paper: PMC8926168
